Paper: PMC6146656 (part 2 of 3)
Gene lists read by software from the paper's tables and supplementary files (Rummagene). Names were converted to human gene symbols, whatever the organism studied; row order is not kept.

Column: mmc3.xlsx-RNA_Cluster_3-Gene_Name
Genes (997): TOP3B, TNIK, FANCE, LARP1B, RBMS1, DNAH3, PPP1R9A, TRIM23, TMEM175, PNP, TRAFD1, MYDGF, DNASE2, TADA2B, PPM1G, CPT1C, ACSS2, ZFAND1, PGM2, BICD2, PI4KA, RASA2, RCCD1, STAT3, SIGMAR1, SESTD1, HECTD3, UNC13B, CLTB, ARHGEF7, CTTNBP2, IQGAP2, ARHGAP19, NEBL, HMGCS1, TET3, EPHB3, RRAGD, MAMLD1, NAA10, PTP4A2, ACYP1, CDC34, NACAD, NAA30, ZNF93, HEBP1, PIK3CA, ACTR1A, ARFIP2, TEX2, MACROD1, HOOK2, RAB4B, ZNF143, PTMA, GUSB, TPRKB, KBTBD2, SPR, LIMK2, PHKA2, CAMSAP1, TBC1D10A, RRP7A, ITCH, H2AZ1, NTN1, PFKFB2, SLC9A1, NAA40, MIB2, BCAS3, LCMT1, DENND5B, ASH2L, SMTN, DNAJB2, HUWE1, H2BC18, FADS3, YPEL5, CMSS1, EPHA2, DNM3, MAFF, UBE2M, NIN, TMED4, ASL, GPSM1, KIF13A, PFKFB3, BMP2K, KLHDC4, TLR9, MAPKAPK3, PI4KB, ANKRD27, BAD, ZSCAN18, AP5Z1, SSBP3, RNASEH2A, ABHD12, SLC7A6OS, SNX2, HACL2, FCGRT, DHX34, HSPBAP1, TIAM2, RAB32, EFHD1, JMJD1C, ZNF706, GPAT4, SP2, DTD1, UCHL3, DUSP23, SPPL2B, LAMTOR2, ANK3, ANAPC16, GSTM3, LSS, MAN2C1, TBL3, NHEJ1, SNAP91, APOH, ENTPD6, GALK1, MYO1D, GNB2, ACTR5, INO80B, RTKN, CHKA, ENTR1, FMNL3, DCTN3, DNPH1, RDH16, ELK1, C1orf174, TRMT2A, WLS, RNF114, DAD1, ULK3, GUK1, MAN2B1, LZTS3, CCNL2, AKTIP, KDM4A, GABARAPL2, CARMIL1, GPT2, RNF145, NGFR, LPCAT3, COMMD3, ENTPD5, GSN, BTD, CA13, PPP1CA, GGA2, MLEC, MSI1, TGM2, KPNA5, POLE4, TSEN54, MYH14, BEND3, SHROOM2, FDPS, PIK3R4, CLIC1, NUDCD1, ST13, VPS4B, TBC1D10B, ASB6, PRADC1, DICER1, YJU2B, TBCC, TES, SPRYD3, NDUFC1, TMED5, HMGA1, FAM89A, SAP30, AKAP8L, MICALL1, ACOT7, IRGQ, CDR2, KLHDC3, REL, HSPBP1, PAN2, BCAT2, PAFAH1B3, LYPLA1, RAB24, SMYD2, MVK, RNF113A, FMNL1, TJAP1, ACY1, BCL7C, FIZ1, SLC75A1, CTSA, DNMT3B, TMBIM1, ITIH2, TTC38, KLC4, BCAM, UPF3A, TARS1, MAGED4, ARF1, FCHSD1, ITGA7, PCMT1, TMX4, CEP44, FSD1, STARD3, COPS5, CDK2AP2, SNX11, DBI, ANXA11, RPS4Y1, CENPI, SLC38A10, ZNF324, CEP41, CEP128, SFN, EIF1AD, POLR3G, WRAP53, ELOC, CDK7, ATP2A3, FLNB, EPRS1, NOCT, NEB, MTX1, ETNK1, RSPRY1, MRPL52, ERBB4, MOB2, RABEP2, SAP18, OARD1, CCDC97, ETF1, NUDT16L1, RHOC, NARF, R3HCC1L, RPS6KA1, KIAA0319L, NUDT8, FARSA, SGTA, ME1, TYK2, PEX16, PDCD10, RHBDD2, SNCA, UBN2, CCSER2, TRAPPC12, SLTM, TELO2, NFATC2IP, NDUFS7, UBQLN1, TKFC, PARD3, PRKCD, FKBP3, SLC7A1, MARK1, ABLIM1, MAPRE2, AAAS, ZFYVE19, NDUFA12, FARP1, GMNN, COBLL1, MTCH1, STAT5B, SLC25A25, GDF15, SSR4, SESN2, NCR3LG1, UBXN1, CYP2S1, PTCH1, NEDD4L, MGST3, LZTS1, ACAP3, PGM2L1, DHRS1, AMOT, DHCR24, MTURN, DOHH, MINDY3, TRIR, CNTRL, PEX1, MPP2, ALG12, TTN, RPP25L, COPZ1, TPD52L1, GLOD4, PLEKHF1, CBS, KHDRBS3, NT5DC1, POLE, UBE2O, PSMD11, TTF2, TTC7B, FCSK, RASGRP1, ZFPM2, GAK, MRPL58, GATD1, PPP1R7, NOP9, FYN, ZNF592, MEN1, QTRT1, CTH, MECOM, MAGI3, P4HTM, TAF1C, AAMP, FCHO2, PEF1, LPIN2, NPR1, ZSCAN21, NDST2, KDM4B, GALNT3, TFCP2, DIAPH1, HK2, SPNS1, GAN, STX12, ZNF598, RAB3B, REXO1, PITPNM1, CNDP2, PDXDC1, UCHL1, UAP1L1, MCM4, FANCA, COLEC12, PFDN1, EXOSC8, CEP85, MICAL3, EXOSC4, PARG, C18orf32, PTBP3, VTN, MID1IP1, BTF3L4, TXNDC5, TMEM205, CUL5, PSPH, NOMO2, ERI1, ACBD3, ATP2B2, CD200, VPS11, AP3B2, ZWINT, UQCRH, P2RX4, GAA, PCDH9, PGAP6, SPTBN5, RPL7, ITGA3, ITPR3, PCBP3, TAF8, JMY, RYBP, LAMA5, OSBPL6, TRMT44, CYGB, BORCS8, PRKCB, GLMP, GPS2, GNE, VPS26C, ARHGAP31, DMAP1, COPS7B, ABCC10, STEEP1, TPRN, ETS2, SRP54, LRRC45, PPP1R37, PLP2, DYNC1LI1, CCZ1B, COL2A1, GMDS, PHKG2, CD82, POLR1D, IDH1, KIF3A, TP53BP2, CDK11A, GPS1, ABHD5, RNASEH2C, SERGEF, PTPRA, C7orf25, GSTM4, IVNS1ABP, ARHGEF2, GRB10, MAPRE3, TRAPPC4, SLC12A9, EPB41, AUTS2, BPGM, MICOS13, GNS, PPP1R13B, COMMD9, MED9, SUV39H1, HSPB8, NUDT16, CBX2, TNFRSF10A, UQCRQ, KIF16B, TRAF6, KXD1, CARS1, NDRG1, RFX5, USO1, CORO1B, NANS, TYMP, C1orf122, ASTE1, DAG1, ECM1, BSG, LRP5, BLVRA, FADS2, DNAJB1, COG1, PON2, NTPCR, AGAP1, FAHD2A, CARHSP1, NEFH, PGP, NAPA, ACACA, NCOA7, SLC39A10, TSPAN14, MRPL38, MRPL41, MAST2, CLCN6, KIF5A, PRPF8, CDC42EP1, SIRAL2, PMAIP1, MPI, GAS2L3, MARCKSL1, RFC2, PRUNE2, REPS1, ATP12A, DUSP22, SENP7, ZFTRAF1, AARS1, NDRG3, AACS, WDTC1, CD274, HIRIP3, PPP1R13L, STARD9, LDB1, RHEB, ITGB4, ADA, MTMR4, C12orf57, UBL5, CTPS2, ZNF703, VPS33A, AMT, SLC46A1, PRDX4, WDR74, WDR59, ZNF808, CROCC, PYGL, HIP1R, TBL1X, ZFYVE9, BUD13, TRAPPC2L, LSM4, PICALM, NAGK, SUFU, DDX49, FOXP1, GADD45GIP1, ZNF384, GAB1, SPHK2, RNF214, TMUB2, FOXC1, TRAF2, GGCT, PGK1, RHOT2, TRAPPC3, ANKZF1, DTYMK, MB21D2, CPNE7, NIPSNAP3B, KIFC3, TAOK2, DNAJB5, RPF2, DUS3L, IL27RA, RUSF1, ATG7, NDUFB3, MTMR9, APBB1, UBE2S, ACOT8, PAXX, LARS1, PLEKHG3, ZNF316, MPLKIP, PPP2R5A, EPN2, RMC1, GINS4, UPF3B, EPB41L2, SIRAL1, PRDX2, GPSM2, AMPD1, PHGDH, ENTPD4, ACAA1, PELI2, PGM5, PITPNC1, NPEPL1, PUDP, HDAC1, ANKRD50, SERPINC1, IDI1, CASKIN2, DAPK1, GRK6, LRRK2, AKAP5, CAMK1D, GRIPAP1, HTRA3, ENO3, COMMD6, ANKLE2, MIEN1, BOLA1, NSUN6, SNAP29, NCSTN, INTS1, SLC26A6, PATJ, MTMR3, TRNAU1AP, ALPL, BTBD2, MVD, CCDC117, ATG16L1, NEFM, EML4, GSTM2, PRKRIP1, IKBKG, CEP131, SCAMP1, LIG1, PIN1, PRR5, FCHSD2, PNKD, TMEM132A, CHCHD7, ABCB1, ARF5, LY75, EZH2, TAX1BP1, CDH4, CTNND1, OSBPL9, SLC26A2, PAK1, CDK5RAP3, MOGS, TRAPPC14, OSBPL8, LRRC8A, CDK5, MTFR1L, PNISR, PIP4P1, TMEM222, BLOC1S1, H1-10, RBM23, NBR1, UBE2E2, DPY30, SLC29A1, CCDC137, WWOX, SYPL2, SDR39U1, SMAP1, FUCA1, ADSS1, NAXE, PACSIN3, ALDH9A1, PPM1B, COPS8, SZT2, GMPR2, PLEKHJ1, ASCC2, AGAP3, PIK3CB, HNRNPH2, ARHGAP21, ERICH1, GOT1, CD46, ASNS, EEF1A2, GTPBP1, HS1BP3, ACAT2, TAMALIN, DPY19L3, SHTN1, WBP2, LMO4, SLC39A14, PSAT1, PTTG1IP, FAM193A, NFKBIB, SIL1, SNX25, NKIRAS1, NTMT1, DGKH, SV2A, SMC2, STRN4, LEMD2, ARID3A, CRELD2, CCS, PSTPIP2, GPAA1, CCDC93, MAZ, NIT1, UBAP1, UBE3C, NECTIN3, BORCS6, INPP5F, ACLY, FAM107B, LZIC, SCARB1, LTBP3, ZMIZ2, DCXR, CSK, SPTBN2, COG5, LRCH4, EIF1B, USP8, GALNS, LYRM1, HDHD2, RAD9A, CDR2L, FOXC2, POLB, PPP1R21, ANAPC2, LRP2, KCTD13, NANP, POMGNT1, IFT27, PPIL1, GET1, HAX1, ALDOC, F13A1, NDUFA13, DNASE1L1, NDUFB6, NAGA, GGT7, NISCH, TACC2, ACYP2, FNBP1L, BPHL, MMACHC, PTPRD, HYPK, PPAN, LRRC14, TMOD1, CEP120, TSPAN6, KCTD12, SNX4, MSL2, MERTK, ERICH5, CYP51A1, AKR1A1, CNN1, RNF175, FOCAD, METTL3, NSD2, UBA1, SNAP23, ULBP3, ARHGEF18, DMD, SLC11A2, LLGL1, GATA2, DNAJC6, TCIRG1, ATG13, TRIM11, DAZAP1, PYGO2, ZFYVE27, PRPH, TMCC3, TUT4, COPE, SERINC3, ADCY9, CCDC32, PINX1, SMG5, CSNK2A1, MED29, PCYT2, KLC2, PCIF1, STK4, MTFR1, VAMP3, ADK, GRAMD1C, UNC45A, LRP6, TP53INP2, RNF130, GMPPB, UBE2V1, DDX11, GGA1, DLG2, CORO2B, RAB5B, MTG1, SLC49A4, CC2D1A, SIX2, LPCAT4, XPO7, SARDH, IPCEF1, PHF5A, PSMG3, ILRUN, TNRC6C, HDAC5, ZZEF1, RFXAP, DPP7, GPATCH11, C1orf35, PNMA3, PEX6, MRI1, S100A4, PRKAG2, FADS1, LAMA1, ICAM5, RPS6KA6, GFER, PKNOX1, PDCD7, NLGN3, CCNY, MIEF1, CRY1, LYPLA2, ELP4, TLE4, ELMO1, PGD, PDE4A, FRY, DGKZ, LEMD3, SNX8, ZSWIM8, STX10, DGKE, TM2D3, ZNF768, COQ8A, SDHA, OBSCN, DFFA, FEM1C, ANKHD1, RALY, PSMG4, D2HGDH, RBMXL2, CPSF1, EVI5L, QSOX1, ZFPL1, ARIH2, CNBP, IFRD1, TLE3, CHPF, YJU2, ABHD4, RPN2, ACO1, UQCRC1, EPG5, LRP1B, EIF2B2, LZTS2, ENGASE, SCLY, BRSK2, LDLR, RGCC, POMGNT2, RCL1, CALCOCO1, MYCBP2, OXR1, LYSMD3, UBAP2, CHFR, PGAM5, GALE, EXOSC5, FOSB, USP20, PPP6R2, PSMD9, PTAR1, TUBG2, EHBP1, TLN2, SARNP, SFR1, WDR45, MTMR14, FHIP1B, PGK2, TIMM10, STARD10, QPCTL, CAMK2B, MAFK, UROD, RCN2, MEGF6, MYO1G, PDCL, MLYCD, RAB3GAP2, AMD1, CLTCL1, SACK1G, WASL, PCBP4, NELFCD, NOVA2, SHMT2, INTS6L, CENPT, COASY, USP32

Column: mmc3.xlsx-RNA_Cluster_4-Gene_Name
Genes (1293): EIF2B4, SMPD1, ZCCHC9, CLSTN1, MCTP2, FAM20B, ICMT, SMARCE1, SNX13, RUVBL1, ADGRG6, ECHDC1, C1D, NABP2, NOSIP, STN1, PQBP1, OSBPL1A, RCC1, RPL34, NLRX1, SPG7, FOXK1, PRCP, POLR3D, GNAI3, SP1, VGLL4, NIPSNAP3A, KANK1, MED18, IGF2R, SARM1, H1-0, LAMP1, ACSL4, MRPL10, CLPB, CPQ, UFM1, AGFG1, NAGLU, TRIM68, ALDH1B1, SMAD2, CHMP3, GPX7, IDH2, COQ8B, LPGAT1, TP53, ARB2A, TAF1, EIF3G, RBL2, SCFD1, RAB23, RIC1, RACGAP1, PRKAR2A, S100A13, CEBPB, TRAF7, COPG1, EHBP1L1, EHMT1, ERAP1, MLST8, PMS1, RPL23, ATP9A, DOCK7, POLD1, CDH2, YIF1A, IARS1, ZFHX3, TATDN1, ELMOD2, TUSC3, EIF3H, EFR3A, MCRIP1, KAT2A, CFDP1, GANAB, CDC50A, PGAP1, TPBG, ZC3H4, LMBRD1, BTF3, NDUFS5, TEAD3, ZBTB20, NFAT5, GCNT1, FKBP11, SMARCD3, PLEKHA1, PPP4C, SIPA1, ELF2, C1orf21, PAM, SF3B2, PCBD2, BACH1, DPF3, ARMC10, AHNAK2, CBX5, CHCHD6, TNPO1, SNX33, BRD8, ZC3H14, PRC1, RAB34, ATP8B3, INF2, SEC23A, SMPDL3A, RPL6, MED8, TUT7, NMD3, TRIM56, CHD6, KMT2B, RNF220, RPL38, KRI1, ZBED6, INO80E, SORBS3, KNOP1, CD63, FASTK, MCEE, CENPB, CACNB3, PPIC, RPS3, ATXN1, MAD1L1, RBMXL1, RPS20, PTGS2, RPL14, DDB1, PPIB, RBSN, RIOK1, NAXD, PSMA7, APEX1, TCTN3, NIPSNAP1, B4GALT4, CHP1, MED12, KDM5B, CGGBP1, GDI2, LAMB2, C1GALT1C1, NDUFS6, RBFOX2, PITRM1, TBC1D13, ZC3H7A, PUM1, ITGA5, LUZP1, VPS29, RPL9, HNRNPA0, MFF, TRIM28, OXCT1, RNASEH1, LMNB1, DYNC2LI1, PIGN, ZC3H7B, PPIL4, PDK1, OLFML2A, DR1, WDR24, RAB20, PLPP6, CRTAP, ACBD6, GABPB1, PCCB, RAB22A, BCAP29, ZNF521, ERLIN1, APMAP, LGALS3BP, ALG1, ATRX, AGRN, SLC25A15, RPL35, DDOST, RMDN1, CCDC22, ZNF618, MTA1, IDUA, CST3, MAP7D3, SLC38A2, TIMP2, UBE2I, COMT, NUBPL, MOV10, STAMBP, AMACR, MBD2, GTF2H3, ETHE1, MAD2L2, PSAP, FYCO1, NMT2, SSX2IP, CDCA7L, STXBP3, ZNHIT1, GSTK1, LSM7, GFOD2, PTGFRN, TMEM165, NIPSNAP2, ANKRD13C, CHD2, WASHC3, PRRC2B, STK16, RPL18, CDK13, PLCD3, DDRGK1, SIRT3, GOSR2, PHC2, PRKRA, ENY2, RNF11, POLR2G, RRBP1, TXNDC15, C2CD5, GNL3L, PTBP2, NMT1, PEDS1, KANSL3, ERGIC2, RBMS2, SLC25A16, UST, MAGI2, RPL35A, EIF4G2, POLI, TMEM214, PRAF2, URB1, FUBP3, TK2, GALNT10, COPA, RSL24D1, RPL32, PDCD6, TKT, COPB2, CALCOCO2, ZNF106, RUFY1, ADNP, HS2ST1, IFNAR1, RPL4, AK4, SLC35B3, PIGT, BORCS7, ANTKMT, SNX6, MAPKAPK2, BMPR2, RIDA, GSE1, PCID2, GALNT2, EOGT, TMEM230, CNPY2, AMFR, FHIP2B, NFIC, ADCK1, RPL19, CIAO1, ARL6IP5, IGFBP7, P3H1, ZNF362, EXOSC7, HIP1, TM7SF3, SIX4, CNPY3, PI4K2B, EEF1B2, PAAF1, MKI67, MEST, RNF167, DCAKD, POLR2I, EIF2S2, SLC25A12, RARS2, TRPM4, ACADVL, AGPAT3, EIF2S3, PSMD7, EIF2D, NDUFA5, PIBF1, ARL1, ROBO1, RAB2A, EDF1, SMYD3, RFT1, SLC12A6, ARMCX3, NUP37, TRMT61A, SCP2, ADRM1, USE1, MCRS1, TCP11L2, TOM1, UQCC3, MAP4, THRAP3, DNAJC7, WDR6, THOC3, RANGAP1, RCN1, GTF2E2, COMMD10, PARD3B, RASA3, MRPL55, SNRPG, DKK3, STAT5A, PRKCI, ERGIC1, CTSZ, GTF3A, PLEKHM2, BCL2L1, SEC61A1, EIF2B1, EEA1, TMEM14C, EXTL3, DROSHA, UNKL, SIAH1, ZYG11B, LSM3, GSTZ1, WDR82, SLC2A1, NDUFV3, WARS2, CSNK1A1, RPL31, AP1M1, KGD4, CAPZB, DNAJC25, TMED10, SLC16A1, YLPM1, TMEM181, MGAT4B, ANTXR2, FAM234A, BRD3, UBL4A, FKBP2, PLGRKT, SEC16A, DDB2, ZCCHC3, H4C1, P4HB, SCYL1, PLD1, PRAG1, GET3, G3BP2, PURA, WDR55, SND1, LYRM7, POGZ, SLC12A4, ARFGAP1, LTAP1, MAN1B1, CES2, TRAPPC1, NMNAT1, DIPK1A, DCBLD1, KIF7, ARL10, RPL37A, RPS15A, SALL1, FH, PGRMC1, ACE, TMEM109, SLC6A9, PEX12, PIGK, SPG11, HIBADH, CYC1, PTPRM, NCOR2, NBN, SPOUT1, RPL27A, LAMTOR1, RPL29, DNAJC10, RPS28, SYNE1, RPS23, RAD1, KIAA0930, NUB1, PTPRF, EIF3K, SART1, RBM12B, MPDZ, VEZT, TMED9, RABEPK, PHC3, DDX42, HMOX1, HCFC2, PTBP1, DNAJC5, RAB13, COG8, BCL2L2, LMAN1, MGME1, RTN4, GORASP1, RPL27, SF3A2, FITM2, MPPE1, EIF4G3, MAST4, TOPORS, VPS18, GRN, PIGS, STXBP4, IGF2BP2, TMEM87B, TTC39C, HNRNPK, GPC6, H2AX, SNRPE, FNTB, SCARF2, RPL5, USP11, SDHAF4, SAP30L, CASC3, TNKS, LPCAT2, GLG1, TRIP11, USP34, RABGAP1, MSN, ATP5F1D, C19orf25, RPS5, ARNT, RPS25, PRMT5, SAMD4A, GPALPP1, ITPRIPL2, ALDH6A1, TMEM237, DGUOK, DLST, NDUFB11, GNAI1, LOXL2, FBXL12, CETN2, AKAP13, LARP6, CSNK1E, MED13L, UNC93B1, LMNA, GORAB, CCDC90B, STK11IP, CTSC, EPC1, HSDL2, GOLGA2, CHST7, SYNE3, AP4M1, FBXO22, NFIA, FKBP14, SCAMP4, CDC42BPA, PPP4R3B, SIAE, SPECC1L, AHCYL1, CEMIP2, ZMAT2, MEPCE, RC3H2, NDUFS2, DCTN6, FUS, AIFM2, BUD31, CARS2, RDX, IL10RB, ATM, AGO4, MED20, RBPMS, ERLEC1, CYFIP1, FTSJ1, IBTK, PKD2, HDLBP, LIMK1, HSF1, FKBP5, GM2A, HYCC1, MRPL24, WDR25, ZMYM3, MFGE8, TRIAP1, BCLAF1, SNRNP70, RPL15, GK, SMARCD2, TFB1M, PPIG, SNRPD2, MPP1, AFAP1, DOP1B, SNRPA, EIF4B, PRPF6, IRF2BP2, ARHGAP1, UNC119B, CHID1, UHRF2, CDK2AP1, TXNL4A, STT3A, ATP2A2, HNRNPUL2, WDR77, HP1BP3, PNPLA4, CPOX, THNSL1, CREB1, HPS6, FARSB, FDXR, RBM10, SAV1, ALG13, OGFOD3, CLEC11A, VHL, KHNYN, RHOA, EIF3L, ARHGAP12, ZDHHC17, IST1, RRAGA, GTSE1, PPP1CB, RPLP2, STX1B, SETMAR, PTPN2, TEP1, TNFRSF10B, PHF2, UBC, MYO1C, SORT1, AGO3, SPRYD7, HMG20B, NDUFB7, KAT8, MKRN2, MAP3K14, ITGB1BP1, GLYR1, SUN2, RAB27A, DIABLO, MICALL2, TCEA1, ETV6, MMAA, DARS1, SURF4, RPLP0, PSMD4, RNF40, AEBP1, RAB1A, PFDN5, GPKOW, TACC1, BCS1L, HDAC3, ADARB1, SUMF2, PRMT9, KAT6B, TRIT1, NR3C1, RASAL2, WDR83, OMA1, SP3, RNF41, COX20, BROX, PTPRS, NOL3, HDGFL2, TGFBR3, RASSF8, PABPC4, TINAGL1, MAN1A2, SLC25A1, MLLT1, HK1, FAHD2B, PRKAA1, NDUFA11, ZMAT5, RPL7A, FIBP, CENPK, AIMP1, SNU13, RAB1B, RPS16, XPNPEP3, ANKRD13A, CYB5R3, SMAD3, DENND6A, ECHS1, RPS21, TRPC4AP, PMS2, SLC9D1, BRD9, AMOTL2, MIDEAS, GOLGB1, NME4, RPS24, EMD, SRP68, SETDB1, GDAP1, GOLPH3, FPGS, KDM5A, CTBP2, SLC27A1, ASCC1, POLDIP3, PLPP1, SUSD1, POLR1E, LATS2, IPO9, APP, PLBD2, FTO, GALNT6, GORASP2, TGIF1, SLC16A3, SEH1L, FBL, TBC1D20, SVIL, RPS11, RBX1, PEX11B, RAI14, CABIN1, NUBP1, TMEM168, SLC22A17, BBS7, PHF20L1, EFNB1, ISY1, PPM1D, SH3D19, MMS19, LRRC41, GPBP1L1, POLD2, GIT2, PLOD3, PUM2, GLUD1, SMIM20, TENT5A, TMEM161A, GYPC, SUOX, EARS2, IPO5, RPS14, S100A11, FAM168A, S100A10, PMPCA, THOC7, RMDN2, AKAP8, PPIL3, KDM1B, HNRNPL, CYFIP2, GOLGA5, NRAS, EIF3D, NFX1, HNRNPUL1, NHS, ZNF217, CDCA2, FBXL3, SREK1, RAC2, HDHD5, TIMMDC1, TCEA2, RALB, CUL4A, RTN2, AXIN1, ZDHHC6, LMNB2, TRIM3, VPS16, XRCC6, STAG1, MXRA7, SQSTM1, UGGT2, TTC39B, NENF, PCMTD1, CHD9, MTIF2, SMG9, SLC6A6, RBBP7, METTL8, RPL8, ANXA4, RIOX2, IMMT, XXYLT1, POLD4, GALNT11, RPL24, TTC12, NFXL1, UBAP2L, DCAF6, HNRNPLL, TRAF3IP2, CAMK2D, PLOD1, CYB5D2, ERCC5, NSA2, NCOR1, LIPA, DECR1, TCF25, MON1B, UTRN, TFRC, CERS5, TMEM223, SPPL2A, TAF10, MPHOSPH9, STX5, BNIP3L, BAX, YIPF5, ATL3, FAM120A, NLN, CPNE1, CHD3, DCUN1D3, EXOG, ANXA5, HNRNPR, ENPP1, ATP5ME, TSC22D4, NONO, VEZF1, CALU, KIRREL1, CDK10, ETS1, MANBA, ERLIN2, SEC13, GALK2, PLCD1, CEP250, ACAD11, SUCLG2, VPS35L, ANO10, SFXN3, PCBP2, INTS13, COG6, ERAL1, GNG12, ZHX1, CHCHD5, MRPL16, RPL37, BRMS1L, UGGT1, NAV2, DMAC2L, SSRP1, FCF1, SRP9, SMG6, LIG3, CHLSN, FIS1, ATP6AP2, GZF1, TYSND1, SCO1, DHPS, ROR2, IBA57, DDX50, ESYT2, CBX3, SLC1A5, MICAL2, PLD2, PLAU, SYF2, RNF7, ITPR2, AP2S1, EDEM3, IFFO1, UQCC2, NAAA, RASSF1, ATP11C, NELFB, ALDH18A1, NIPBL, ARMC8, SLU7, YIPF3, LARP7, VPS39, VAPA, FAM114A2, ARRB1, RPL13, CAPN5, SETD1B, NAT14, CYBC1, STX8, COG4, TSPYL1, SKP1, EIF3E, NME7, TMEM39B, TRPV2, DNAJC11, RPS13, RLIG1, PTGR3, VPS33B, SURF2, LYST, ESYT1, USP48, DBT, NSMCE1, PDIA6, RAD21, BORCS5, NDST1, PIH1D1, RNASET2, EXTL2, RAB9A, TOM1L2, CENPF, MYG1, PAFAH2, TSPAN9, NBAS, ACOX3, KCTD10, WASF2, RPS2, SRPRA, ANKH, RPL36, SPTBN1, POGLUT2, ISOC2, RAB8B, ZFHX4, TRPS1, SCAF8, RSBN1L, POLRMT, PSMC5, RBMX2, FST, SEC22B, KDM5C, NOA1, FUCA2, SCAF11, DYM, ZNF148, NBEAL1, YIPF4, SLC30A5, RXRA, RPS27A, RAB38, PPIH, POLR2J, FAM162A, CDC16, RAB5C, POLR2L, PTP4A1, RPS6, PYGO1, MRPL40, USP5, APOOL, MYCBP, RUVBL2, RPL30, UTP14A, CKAP5, AP2A1, GOLM2, DDX51, RBM42, ATN1, IGFBP2, TGFB1, VPS13B, GRHPR, MED15, ECH1, TOMM7, ZNF827, NPM3, SCAP, NHERF2, NUMBL, CIZ1, BRK1, CPSF6, MMAB, MRPL48, DCP1B, MCL1, SRBD1, ZNF516, ARSD, DARS2, SNAPC3, DAPK3, LPIN1, RPL23A, FKBP8, ZNF280D, CHD1L, CBR4, EIF3A, CIRSR, ERGIC3, USP16, RPS7, IVD, ANAPC10, RALBP1, MORF4L2, UBL7, KIF1C, IARS2, SKI, COPB1, ACOT9, TMED1, SEC11A, RPSA, PRDX5, NIT2, JUND, PLD3, PTEN, TANK, TMEM106B, CHAMP1, KCTD9, MPV17, INCENP, ENPEP, PGRMC2, MAN2B2, CCDC61, SARAF, METTL15, MBLAC2, GALC, TMF1, TXN2, XIAP, EIF2AK2, DNAJB6, FEM1B, CSDE1, SIN3A, MAGED2, SUB1, SDF2, PRRC1, FLOT2, RBM39, EIF4G1, RNF187, DNAJB14, NF1, GPR107, B4GALT1, RAB6A, NIFK, ELOB, FZD6, OSTC, RFX7, ANXA7, ZNF428, SRSF11, GTF2A1, CPD, SNX9, KIDINS220, ECI1, TRIM13, MGAT1, TMEM260, UTP11, ARFRP1, MIOS, B3GNT9, NCAPH2, CDC26, SNX14, ECI2, SDF4, LMF2, RPL11, JUN, NES, TSSC4, POFUT2, MTIF3, HEXA, U2AF2, CIRBP, ITM2B, TNFRSF1A, VKORC1, NDUFV1, BANF1, SEC63, PRKCSH, TPP1, LRCH3, PRPF39, TUFM, RAB31, KNL1, ODF2, FBXL4, RPL28, METTL9, CCAR1, ZNHIT6, SSR1, TPX2, MORF4L1, NCAPG2, CREB5, PSMB5, UBE2A, ITPRIP, CALR, ATXN7L3, IGF2BP3, ARSK, ZEB2, COPS4, RACK1, SMAD4, PTGES2, NEGR1, POLR3B, STS, SPOP, BLTP1, PLPPR4, COPS6, POLR2E, HACD1, KCTD18, DNAJC13, STIM1, RPL26, GLS, NDUFAF8, F10, RRAGB, SLC44A2, PEX2, NDUFB10, CHIC2, CTBP1, ACOT2, MRRF, RAB11B, MRGPRF, AADAT, ARCN1, TMEM128, GCAT, WDR18, MIB1, NCBP2, MRPL28, NOP10, RAB10, TMEM167B, SGF29, TTK, CARD19, SPTAN1, RRAS2, PPP2R5D, CDC20, ABRAXAS1, ACAA2, CEP290, DYNLL1, NACC2, STK17B, NFYC, ZNF638, ATP13A1, TCAF1, EIF3I, BRF1, SLAIN2, RABAC1, BCAP31, TRPV4, TRPM7, ERO1A, ARSB, CYBA, UFL1, ZNF608, EHHADH, THYN1, RPS12, FUT8, FLT1, PTPN9, TRIM32, MET, USF2, STX18, ZNF512, GTF2I, SNX3, PROCR, SURF1, USP22, FKBP15, DGCR8, B4GAT1, NME6, TARBP2, NSD3, NNT

Column: mmc3.xlsx-RNA_Cluster_5-Gene_Name
Genes (1080): GATAD2A, BTN3A2, MBTPS2, UIMC1, MYO18A, HNRNPU, PARP14, CASP4, STARD7, RBIS, FASTKD2, USH2A, QSER1, DHX40, ASF1A, HPF1, SETD2, VPS53, SMARCA5, TMEM38B, PTGES3, CPSF7, IFIT5, SEC23IP, CAMK2G, IFNGR1, SLC25A24, PYURF, GTPBP4, SLC20A2, XIRP1, YWHAG, DHX36, GNL2, DEK, TRA2B, PSIP1, CCDC12, RUFY2, OTUD4, PRPF38B, GTPBP10, NUFIP1, POP1, OTULIN, USP15, DYNC1I1, AGPAT5, MED4, ITIH4, CHMP6, KMT2D, ABCF2, DEGS1, NOP14, CCNB1, AFF4, ABCB10, PSMD6, EIF1AX, SNX19, THADA, TMEM11, DNPEP, TUT1, DNAAF10, ZFAND6, AFG2A, PSMC4, CSGALNACT2, DHX15, H3-3A, WDR70, SEMA3A, RSRC1, BNIP1, TRIM38, RBM12, SNX15, DDX18, ELK3, ZNF496, SRSF10, TLL2, TIMELESS, UTP20, MRFAP1, C9orf78, NSMCE4A, HARS2, MRPL14, IMP3, TAF7, THBS4, MPZL1, NUFIP2, ZDHHC20, HNRNPH3, RPTOR, TRNT1, HNRNPA1, ELAC2, KHSRP, GLE1, RPL17, RAP2C, TMA16, LRP8, CASP3, ZNF593, HELZ2, NLE1, UNK, AGO1, PARL, ORC6, HSP90AB1, NUDT12, CHMP2B, DDX47, TIA1, PAFAH1B1, TDP1, PHIP, RPE, CFAP298, FYRD1, SACM1L, XPO1, RBM28, SECISBP2L, ERCC1, DAXX, SDCBP, TOMM40, CCDC86, PRKDC, INTS10, ARF6, CUL1, PARP9, PSMG1, RSBN1, KIAA1143, DIP2C, ATP13A3, PSMD1, PSMA1, DDX60L, SYNJ2BP, MSI2, SRP19, M6PR, PSMD14, RAB18, RANBP2, TRRAP, RALGAPA2, ANP32A, ZFR, BIRC6, THAP12, ZNHIT3, PIGX, YY1, ITIH3, CHORDC1, ZNF24, PCYT1B, TRIP12, MED6, VANGL1, TDRD7, CSE1L, TRIM25, TUBG1, TSN, USP14, RPS6KA3, WRN, RNPS1, PPFIA2, SMNDC1, NCBP1, NAA15, TRMT6, DHX9, LGALS8, THOC6, GMPS, WAPL, PARP12, TMX3, RHOG, UBE2L6, POLR2M, BAG5, TMEM63A, SQOR, OGFR, GNL3, TRAPPC6B, PHF6, PRDX3, SFPQ, EIF4A2, ATL1, KPNB1, WDR76, PDCD2, PELO, TOP2B, PFAS, PPP6C, RNF126, BYSL, MX2, HMGN2, GRSF1, GPATCH2, SEC24B, TRAF3, FERRY3, MRPS17, MAFG, NAB2, GEMIN6, DNMT1, EXOC8, TBL1XR1, RWDD4, MGRN1, ENTPD7, MMADHC, ATAD1, ETV3, DAP3, TARDBP, PPP1CC, GOSR1, CNOT7, RP2, PLAA, MTA3, TYW3, ZNF326, VDAC1, ISYNA1, TNPO3, ASPSCR1, RCC2, UBE2K, KPNA3, KARS1, MASTL, PRCC, ISG20, NUP153, DESI2, QDPR, BAZ2B, HEATR3, ISCA1, STUB1, KAT14, DKC1, CTSS, GOLGA7, NGDN, RAD50, THAP4, SPOCK1, CPNE3, ERCC8, AHSA1, CTDSPL2, PWP2, RBM25, IFT54, RBM14, PSMB7, ARID4B, LAMP2, WBP11, SMG8, TTC1, RUNX3, GINS1, ZNF845, TP53RK, EXOSC2, DCAF1, YRDC, SUCLA2, ATAD3A, ING3, RB1, PSMA4, NCS1, ICOSLG, AASDHPPT, ABHD2, KPNA6, FMR1, PPID, CNST, SAMHD1, NAE1, PAPOLA, YME1L1, DTL, GALNT4, FARP2, MPRIP, BMS1, UBE2L3, SPART, FXR1, TRA2A, ZBTB24, SCYL2, SERINC1, UBLCP1, IFIT1, SRSF1, RPP30, MAD2L1, SUDS3, STAG2, LYRM2, ARL13B, MAT2B, SDAD1, DHX29, EIF4A1, RNGTT, RBM45, PRKAR2B, GALNT13, CAPRIN1, SRSF8, PA2G4, DGLUCY, KDM3B, NOTCH1, C19orf47, BCL9, ZFX, SF3B4, DPY19L1, STEAP3, ZRANB2, ZNF579, MCFD2, ACTR8, SPAG7, WDR12, CLK2, ZMYND11, MBD1, SP110, SLC35G2, TRUB1, MRPL1, MOB4, SRP72, ZCCHC10, COPRS, XPO5, QRICH1, PRPF40B, PHAX, MRPS18A, CTDP1, IFI44, NADK2, PCDHGA6, BPNT2, MPHOSPH6, SP100, SCARB2, RBMX, MAP1A, HSBP1, TRIM21, CHMP4B, DNAJA1, C2CD2, ARHGEF6, PIKFYVE, GABPA, ANGEL2, DIDO1, BPNT1, ARL8B, TLK2, COMMD5, RAB43, PFDN4, BCCIP, CTR9, DNAJC2, ZNHIT2, PLS3, UQCC1, AFG1L, HMGN4, HEATR1, RBM15B, ATP6V1G1, PALM2AKAP2, TMEM35A, UTP18, MAT2A, NOPCHAP1, GLMN, TOR1AIP1, HNRNPA2B1, SUN1, SPG21, PIP4K2A, NOL9, BBX, TPRG1L, POMK, WDR26, HDGFL3, UBA3, RMI1, UTP23, ZFP37, PDCD2L, ZMIZ1, TMEM51, RAB12, SON, TCP1, HCFC1, UBA2, ITGB3, PLEKHA4, PPHLN1, RMP64, DUS2, RHOQ, ISG15, RPP38, FNDC3A, SNRPA1, VBP1, BTRC, ZNF451, CAB39L, LRRC47, ILF3, DRG1, CIAO2B, RIF1, SERBP1, UBE3A, RAB7A, ADCY6, CLCN3, PSMB2, SPRY4, STRIP1, SPAG9, LDAH, TGS1, SLC39A6, CSNK2A2, CAND2, PAK1IP1, SLX9, ABCC4, SNX12, ZBTB33, PARP1, BAZ1B, TTC19, HSPA4, ADPRS, DCUN1D5, SUZ12, GLRX3, MTF1, NOP58, ARID2, NOP56, TBPL1, SMCHD1, DSCC1, PSMB1, RPL36AL, RRP1B, SPTBN4, VPS26A, SAMD9L, SURF6, PNO1, QNG1, SNRPD1, NUDT21, ABCD1, LTV1, WDR43, RAP1A, HSPA8, NCKAP1, TXNL1, FAM111B, TRMT10A, AREL1, ELF1, NSD1, ALKBH2, RSAD2, UBA7, SLC10A7, CAAP1, TASOR, TMEM185B, KHDRBS1, SF3A1, HMGN1, POMP, ANGPTL2, DDX46, IMPA1, MEF2D, UPP1, DNTTIP2, TUSC1, CNOT11, DDX27, SLC30A6, METTL1, RPS3A, IREB2, APIP, SRSF4, DNTTIP1, SET, PPP2CB, RAD23B, RRP36, RBM8A, TSNAX, BLMH, BUB3, ESS2, ICE1, RNF139, B3GALT6, SYNM, SCO2, PABIR1, ADAM17, WAC, TFDP1, TMED3, RPL21, DTX3L, SENP1, PRIM2, MIX23, KBTBD7, KATNB1, KIFBP, FBXO30, THUMPD1, ZMYND8, ZMYM4, HSPB7, LLPH, PRR12, LRTM3, TRIM22, STRAP, PBRM1, LAP3, SMC1A, C3orf38, GTF2IRD1, NUCLEOLIN, WDR62, ZNFX1, RARS1, NAPG, UBE2J2, UBE2F, ALMS1, HNRNPD, IFIH1, UBR3, PCYT1A, AK3, RANBP10, GIT1, KPNA1, UTP15, MRPS26, DDX56, SLFN11, ZFP91, SHROOM4, ZNF646, SF3B3, PSME3IP1, USP38, NUP62, PUS7, EPB41L3, NUDT19, KIF1B, MATR3, PRPF38A, LANCL2, SUGT1, SEC61G, NRDE2, ARMCX1, RELL1, NECAP1, POLA1, ZW10, SLC15A4, FUBP1, GCLC, MOSPD1, GTF2F1, TJP2, KIAA1671, RBL1, PSMC2, SRSF6, ETV5, BMPR1A, POLR3E, SNRPB2, SLC25A22, XRCC5, CAPZA1, CDC23, LYSMD2, PSMA6, PHF12, METAP1, NCBP3, IPO8, NSFL1C, ARL14EP, RNF20, IFI6, HNRNPF, EFCAB14, UBXN7, CYLD, POLA2, SRPRB, BTG3, CAMLG, EIF5, FEN1, SSU72, PTS, SPTBN1, RBM27, ANKRD17, SENP2, VDAC3, ITPR1, SCAF1, ZC3HAV1, MTPAP, CDK12, SAMD9, DNAJC9, GHDC, RAN, CRBN, FAM111A, OAS3, GOLM1, SKIL, CSTF2T, PPIL2, PRPF4, CUL2, RFC1, RPS15, BLOC1S2, APOL2, NAB1, IPO11, NAA25, TASOR2, DNAJC18, WDR47, PDE8A, ECPAS, HNRNPH1, PSMA5, USP1, LRRC8C, SLC30A1, EIF2S1, EIF3B, ALKBH5, HMGB3, TUBB1, HNRNPM, PPP2R5E, DDX60, HMGXB4, CHEK2, TSR1, CBR1, SAYSD1, RBM18, CASP7, SLC19A1, UCK2, CHAF1B, WDR45B, VTI1B, BAG4, SYT11, REEP3, DDA1, MOCS3, TRERF1, LRRC8D, DCUN1D1, CD276, DNAJC8, BRIX1, RNF13, ATP6V1C1, MAPK9, REPIN1, PSMD12, SECTM1, MTDH, ILKAP, NOL7, MRPS35, RAB5IF, HERC5, ATXN7L3B, HELZ, CDC27, SGO1, AP4E1, CYB5R1, TUBA4A, OAS2, KBTBD4, RPAP3, TMEM62, CRNKL1, METTL16, PCM1, GMPR, UBXN4, KMT2A, PRPF18, ATP10A, PYM1, OASL, EPM2AIP1, GSR, NPM1, SLC5A3, CACYBP, HNRNPC, NOP16, AP4B1, IFI35, CCT3, EIF5B, DCTPP1, DLG1, KIF18B, REST, MAGEH1, IFIT2, OBI1, MRPL19, ZHX2, BMI1, HGH1, PTGES, TCF3, TTC14, UBR1, BTN3A3, ZFAND5, SCOC, SLC2A14, RAD51C, APTX, SLC39A11, HERC6, PTCD2, PBDC1, SPTLC1, USP24, MTAP, THG1L, SF3A3, NOL10, ABI2, L3MBTL2, PLXNA2, ZNF644, NUDT11, PPP4R2, PDE12, RAP1B, RIGI, PDS5A, IFIT3, SLC17A5, RNF169, PLA2G4A, TRO, PATZ1, TSEN2, SPAST, SUPT16H, USP13, PAG1, HSP90AA1, TSPYL5, MIS18BP1, PELP1, TBL2, BAG1, RPS26, UVRAG, PES1, CHPF2, ZCCHC4, NT5C3A, CPSF2, HSDL1, RTF1, NCAPD3, BLM, CBFB, UEVLD, CMTR2, CLSPN, CMAS, RIOX1, MLLT11, TXLNG, EIF3J, LIN7C, MAGOHB, FAT3, UHRF1, GSPT2, NDUFS8, SMIM8, HINT3, ADAR, RTCA, SCCPDH, TCERG1, IL6, USP10, ENDOD1, IL1RN, BICD1, COPS2, SLC7A6, GID8, EIF3M, MRPS16, PHYH, TSC1, MRTO4, LUC7L2, SYTL4, TLK1, MPHOSPH10, NMI, HNRNPDL, UCHL5, ZNF414, PML, LHFPL2, CHMP5, PIGO, KTI12, FSAF1, TRMT1, TRIP13, AIMP2, RRP15, G3BP1, NOL11, UTP3, SBNO1, STAT1, MECP2, USP39, BOP1, FIGNL1, FTSJ3, EXOSC6, ZNF629, UBE2V2, UNG, RRN3, PSMA3, C5orf22, CNOT9, HELLS, ATP6V1A, LARP4, SRSF3, EMG1, UBE4A, CAND1, TAMM41, USP46, CLUH, RASA4, EP400, DHX32, NAA50, U2SURP, API5, MX1, ABI1, NOL8, DDX55, HSPA14, FAM76A, SF1, SAFB, TNFAIP3, ANAPC7, SF3B1, CLDND1, DDX31, PLAUR, ADAP1, FOXJ3, LRIF1, NR4A3, NDFIP1, ALKBH3, MFN2, URB2, DCTN4, RFC3, PUM3, AMBRA1, UMPS, RNF213, KCNAB2, ATG5, HMGB1, NOMO1, COQ10B, CMPK2, POLR3C, C5orf15, B3GALNT1, RBM17, WTAP, AARS2, MAPK8, NSUN2, CLOCK, CUTC, GTF3C4, LSM6, PWP1, PIK3C3, HNRNPA3, TRMT13, RRS1, RLIM, IRF9, SMC6, MYO6, NUP50, PNPT1, CHPT1, PSMD13, TRAPPC2, PLSCR1, PSMD3, LEO1, ZC3H11A, UCK1, OSBPL11, USP36, ANP32E, AGK, THOC2, CHAF1A, OAS1, CHD4, RECQL, PMM2, NASP, COPS3, FMNL2, DUSP12, PSMC6, ABHD11, SRSF2, CWF19L2, ATP11A, EI24, MCUB, MRPL35, CASP2, GEMIN2, PSMG2, RPF1, HPCAL1, CCT4, RPIA, SMG1, POLR1A, PRRC2C, ADGRG1, CFAP20, RNF25, YTHDF1, LONP2, MAK16, KIF1A, SLC12A2, YWHAZ, PALS1, SMC5, TRMT5, CHSY1, SRSF7, TUBB3, INTS2, ZNF407, YES1, PABIR2, POGK, SLC20A1, PTRH1, MTX3, NCEH1, LARP4B, HUS1, SEPHS1, BRAP, METTL14, PNN, FBXO38, TTF1, AGGF1, COMMD2, ZDBF2, ARL6IP6, PIP5K1A, CDC42, MIGA1, NUSAP1, UBTF, CCP110, CHERP, TOLLIP, LDAF1, SUPT20H, TMTC3
